Source: Rummagene, which extracts columns of genes from supplementary tables. Genes are given as human symbols even where the study used another organism, and not in the table's order.

Genes (13): CCL2, CD163, CSF1, CSF2, CXCL10, CXCL9, DKK3, IL17A, IL18, IL6, MMP3, MMP9, TNFSF13B
Column: jciinsight-11-209042-s008.pdf-5-Unnamed_0

Genes (10): CCL2, CD163, CXCL10, CXCL9, DKK3, IL18, IL6, MMP3, MMP9, TNFSF13B
Column: jciinsight-11-209042-s009.xlsx-Fig_1-cytokine

Paper: PMC13564087
